Paper: PMC7038596
Gene lists read by software from the paper's tables and supplementary files (Rummagene). Names were converted to human gene symbols, whatever the organism studied; row order is not kept.

Column: 12967_2020_2252_MOESM5_ESM.xlsx-Supplementary_DATA_SHEET_S4-Unnamed_2
Caption: HIV non-progressors versus chronic progressors. Of the 92 DEGs, 47 genes were upregulated and 4**5**  Additional file 5. CD8+ T cell DEGs from HCV resolvers compared with chronic progressors
Genes (46): RALGAPA1, RBL2, MTCH1, BZW1, KANSL2, DDX3Y, NFATC3, RPS4Y1, HIBCH, MTMR6, CERK, GGA2, HSPA14, PPP2CA, NPTX1, ORC3, KDM5D, EIF1AY, SAMSN1, YTHDC2, MRPS22, CASK, GLRX, ZNF675, RYBP, BTN3A1, TRAPPC2, JMJD1C, EIF2AK3, LEF1, NBL1, NMT2, CNOT2, STX18, STAT5A, BPGM, GALNS, BCOR, BRD1, EP300, SERINC1, PHF3, CENPN, IKBKE, GPR137B, YEATS4

Column: 12967_2020_2252_MOESM5_ESM.xlsx-Supplementary_DATA_SHEET_S4-Unnamed_8
Caption: HIV non-progressors versus chronic progressors. Of the 92 DEGs, 47 genes were upregulated and 4**5**  Additional file 5. CD8+ T cell DEGs from HCV resolvers compared with chronic progressors
Genes (12): NPTX1, TRAPPC2, NMT2, HIBCH, GALNS, GLRX, CASK, RBL2, BTN3A1, NFATC3, LEF1, IKBKE

Column: 12967_2020_2252_MOESM5_ESM.xlsx-Supplementary_DATA_SHEET_S4-Unnamed_14
Caption: HIV non-progressors versus chronic progressors. Of the 92 DEGs, 47 genes were upregulated and 4**5**  Additional file 5. CD8+ T cell DEGs from HCV resolvers compared with chronic progressors
Genes (34): ORC3, MTMR6, CNOT2, CERK, EIF1AY, BZW1, KANSL2, YEATS4, KDM5D, MRPS22, ZNF675, CENPN, RYBP, SERINC1, BRD1, EIF2AK3, EP300, SAMSN1, DDX3Y, JMJD1C, STAT5A, GPR137B, BPGM, BCOR, RPS4Y1, NBL1, YTHDC2, HSPA14, MTCH1, RALGAPA1, GGA2, PHF3, PPP2CA, STX18

Column: 12967_2020_2252_MOESM3_ESM.xlsx-Supplementary_data_sheet_S2-Unnamed_2
Caption: the 154 DEGs, 56 genes were upregulated and 98 genes were downregulated (Additional file **3**)  Additional file 3. CD8+ T cell DEGs from HCV chronic progressors compared with healthy donors
Genes (138): SLC4A4, ABHD15, AQP3, TANC1, IL1RN, CXXC5, SCRN1, IL4I1, ZNF600, HCAR3, TAOK1, CRIM1, PLAUR, MAF, CYP2E1, TPBG, KLRG1, YME1L1, TREM1, FKBP5, TLR2, NEO1, NCR3, HSPH1, KIR2DL3, P2RY14, GALC, IKZF2, B4GALT5, CHN2, TKTL1, S100A12, IGH, FCN1, RC3H1, ZDHHC21, IL18R1, CYP1B1, LPP, NLRP3, FAM43A, CEP78, IL1B, PIK3AP1, RCSD1, SPATS2L, CCNG2, CEBPD, CAMTA1, IL18RAP, RORC, PTX3, DMXL2, ID1, ZBTB16, YBX3, CXCL2, KLRB1, TLE1, ZXDC, SERPINB2, TOX, CSF2RB, TBC1D31, IER3, ADAM12, ELOVL4, ANPEP, CLEC7A, ZNF655, PLBD1, AGAP1, LDLR, CCR6, CSTA, PDGFD, SPRY1, G0S2, GPRIN3, PHACTR2, CXCR6, MARCKS, ME1, FEZ1, HDAC9, FILIP1L, NFKBIZ, BCL2A1, IL12RB2, AQP9, LATS2, SNED1, KIR2DL2, LYZ, NCOA2, NINJ2, SIPA1L2, DAAM1, LTK, KLF7, FKBP1B, JAKMIP2, GALNT3, IL23R, TMPRSS3, FCAR, KIF5C, H1-4, SERPINA1, RHEB, RBM24, RRP12, CXCL8, CAMK2N1, IGSF6, VCAN, S100A8, TNFAIP6, CAST, PTGS2, CCR5, LY96, S100A9, CD101, CFAP20, TTC7A, PTPN22, IL1R2, EREG, P4HB, H1-3, PRF1, MYBL1, PCGF3, CA2, BLK, FPR1, NUMA1

Column: 12967_2020_2252_MOESM3_ESM.xlsx-Supplementary_data_sheet_S2-Unnamed_8
Caption: the 154 DEGs, 56 genes were upregulated and 98 genes were downregulated (Additional file **3**)  Additional file 3. CD8+ T cell DEGs from HCV chronic progressors compared with healthy donors
Genes (51): PLAUR, RC3H1, IER3, CFAP20, PLBD1, EREG, KLF7, SERPINA1, FKBP5, AQP9, S100A8, BCL2A1, CYP1B1, LYZ, TNFAIP6, MARCKS, IL1R2, HCAR3, HSPH1, CXCL8, SNED1, S100A12, CLEC7A, CSF2RB, PTGS2, IL1B, TREM1, CSTA, FILIP1L, IGSF6, FPR1, G0S2, S100A9, FCN1, TLR2, FCAR, YBX3, PCGF3, PTX3, LY96, RHEB, CXCL2, VCAN, NLRP3, IL1RN, DMXL2, RRP12, NFKBIZ, ANPEP, SERPINB2, LDLR

Column: 12967_2020_2252_MOESM3_ESM.xlsx-Supplementary_data_sheet_S2-Unnamed_14
Caption: the 154 DEGs, 56 genes were upregulated and 98 genes were downregulated (Additional file **3**)  Additional file 3. CD8+ T cell DEGs from HCV chronic progressors compared with healthy donors
Genes (87): TLE1, PDGFD, TAOK1, TOX, LATS2, KIR2DL2, ZBTB16, NEO1, CYP2E1, HDAC9, TTC7A, TKTL1, CAMTA1, ME1, NCOA2, GALC, H1-3, TANC1, FAM43A, SLC4A4, BLK, PIK3AP1, RORC, SIPA1L2, CEBPD, NINJ2, CCNG2, AGAP1, H1-4, SPRY1, IL18RAP, ZDHHC21, IGH, CXXC5, CA2, CD101, CXCR6, ZNF655, LPP, LTK, NCR3, DAAM1, P2RY14, TMPRSS3, MYBL1, ABHD15, IL4I1, GPRIN3, FKBP1B, KIR2DL3, ZNF600, SPATS2L, YME1L1, MAF, TBC1D31, RBM24, PHACTR2, CEP78, CAMK2N1, ELOVL4, TPBG, FEZ1, IKZF2, AQP3, CAST, CCR5, CRIM1, RCSD1, KLRG1, CHN2, B4GALT5, IL18R1, IL23R, IL12RB2, ZXDC, ADAM12, PRF1, NUMA1, KLRB1, PTPN22, JAKMIP2, KIF5C, P4HB, CCR6, GALNT3, SCRN1, ID1

Column: 12967_2020_Article_2252.nxml--Gene_symbol
Caption: with healthy donors. The Venn diagram showed that 17 DEGs were significantly altered (Fig. **2**)  Information regarding the 17 co-DEGsSPRY1CCNG2CEBPDNCR3LDLRSCRN1ZBTB16CCR5TOXPRF1AGAP1SPATS2LCAMK2N1CASTCFAP20KLRB1C6orf48
Genes (16): CAMK2N1, TOX, SPRY1, SPATS2L, ZBTB16, SCRN1, CFAP20, CCR5, NCR3, CCNG2, LDLR, CAST, KLRB1, CEBPD, PRF1, AGAP1

Column: 12967_2020_2252_MOESM4_ESM.xlsx-Supplementary_DATA_SHEET_S3-Unnamed_2
Caption: of CD8+ T cell from HIV non-progressors versus chronic progressors. Of the 92 DEGs, **4**  Additional file 4.CD8+ T cell DEGs from HIV non-progressors compared with chronic progressors
Genes (92): ANXA5, PLSCR1, TSN, NELL2, CFDP1, TUBGCP3, ITGA6, IFNGR1, SMAD7, SLC7A5, PTPRN2, NDC80, IFIT1, GADD45A, DNAJB9, PCLAF, PDE4B, SGK1, MBNL2, JUNB, PABPC4, PRNP, STMN1, THBS1, PLK2, ACTR3, NMI, UBE2L6, PSMB10, IFI27, OAS1, TARS1, PLCG2, EIF2AK2, DYNLT3, TNFAIP3, PDCD4, RRM2, DCAF11, TCEAL4, TOP2A, SUPT4H1, NR4A2, IFIT3, TGFB1, GNPDA1, GBP1, SPOCK2, PIN4, PSME2, DDB2, HSPA1A, OAT, GPX4, IRF9, TGIF1, ADARB1, CTSO, CEBPG, IFRD1, TRAFD1, MX1, TAP1, FEZ2, CHST15, LY6E, ITGA5, MTHFD2, IFITM1, KLF9, GBP2, PTGER4, ADAM9, NFE2L2, BST2, UNG, CREBBP, IFI44L, CD9, CPQ, DHCR24, ZNF518A, PRSS23, CCNA2, FEZ1, INTS9, IFI6, SYPL1, SP100, CCNH, NRIP1, NAP1L3

Column: 12967_2020_2252_MOESM4_ESM.xlsx-Supplementary_DATA_SHEET_S3-Unnamed_8
Caption: of CD8+ T cell from HIV non-progressors versus chronic progressors. Of the 92 DEGs, **4**  Additional file 4.CD8+ T cell DEGs from HIV non-progressors compared with chronic progressors
Genes (47): TGFB1, THBS1, SMAD7, PABPC4, SPOCK2, ITGA5, MBNL2, NELL2, DNAJB9, GNPDA1, IFRD1, NRIP1, NR4A2, CPQ, FEZ1, SYPL1, PTGER4, SGK1, PDE4B, NAP1L3, TCEAL4, DYNLT3, ADARB1, TSN, CREBBP, TGIF1, CCNH, SLC7A5, PDCD4, TUBGCP3, PLK2, NFE2L2, GADD45A, IFNGR1, TNFAIP3, ADAM9, CTSO, ITGA6, OAT, GPX4, ZNF518A, CFDP1, JUNB, CEBPG, CD9, PRNP, KLF9

Column: 12967_2020_2252_MOESM4_ESM.xlsx-Supplementary_DATA_SHEET_S3-Unnamed_14
Caption: of CD8+ T cell from HIV non-progressors versus chronic progressors. Of the 92 DEGs, **4**  Additional file 4.CD8+ T cell DEGs from HIV non-progressors compared with chronic progressors
Genes (45): UNG, MX1, IRF9, PLCG2, PIN4, INTS9, IFI44L, LY6E, DHCR24, ANXA5, TOP2A, IFI27, TRAFD1, SUPT4H1, IFIT1, CHST15, GBP2, BST2, GBP1, NDC80, TAP1, RRM2, PRSS23, IFI6, UBE2L6, PSME2, PTPRN2, STMN1, OAS1, EIF2AK2, FEZ2, IFIT3, CCNA2, PLSCR1, IFITM1, PCLAF, NMI, PSMB10, HSPA1A, MTHFD2, SP100, TARS1, ACTR3, DCAF11, DDB2

Column: 12967_2020_2252_MOESM4_ESM.xlsx-Sheet1-ACSS1
Caption: of CD8+ T cell from HIV non-progressors versus chronic progressors. Of the 92 DEGs, **4**  Additional file 4.CD8+ T cell DEGs from HIV non-progressors compared with chronic progressors
Genes (185): POLD1, SIDT2, NCKAP1L, IFI44, TYMS, KLHDC8B, ARHGDIB, MT1A, PSME2, MRFAP1, XBP1, DERL2, MBD2, CD164, SNURF, LRRC28, GFPT2, E2F2, MRPL15, LUC7L3, DERA, UQCR10, BRF2, EIF4E2, NOL9, SLC46A2, NME1, SNX14, EIF2AK2, CDC45, TMED4, PAICS, UBE2T, DEFB107A, COPZ2, TK1, IFI6, GSTM3, CACNG8, JCHAIN, SAC3D1, SARS2, IRF9, ALG8, DROSHA, CALML4, CTNNBL1, NUDT14, MX1, STAT2, IFI44L, MYL6B, DDIT3, REC8, ATP5F1B, ISYNA1, TEKT2, SLC35D1, LY6E, GSTK1, OAS3, RHBDD1, ZNF652, UHRF1, MIF4GD, CAT, EFNA4, PPM1B, SNTB1, TIMM10, SQOR, DOCK2, CDC20, CHMP4A, RPS6KA4, ALG3, CAPZB, ANKFY1, ACTG1, GMPPB, PFKFB3, MOSPD1, MT2A, ZNF329, ATP2A3, IRF7, LCP1, IFITM3, TOB1, BAG6, WDR18, PAQR4, TSC22D3, TOPBP1, HDAC4, RBBP8, LGALS3BP, PDCD5, TIMELESS, PRDX3, PRAMEF4, CKS1B, MDH2, LRR1, CCM2, TCF3, MCM5, HINT2, GAPDH, ANKRD13A, TSPYL1, PSMA5, GNA11, AP1B1, TUBA1B, CDCA7, MRPS26, TFDP1, PSMB10, CAMK2G, SPRY4, EMD, ARPC2, RBCK1, CUL1, DNMT1, EPSTI1, IL10RB, NAA38, APOBEC3A, PSMB8, DECR1, NTHL1, PNPO, ZCCHC10, PSME1, MT1E, TTC17, FXYD2, NRDC, TTR, PSMA6, RPS21, RASGRP3, HSPA5, HDAC2, LAP3, CGRRF1, STIM1, ATP5PB, UBE2C, IGLL1, NPL, IFITM1, ASNSD1, EXOG, CHI3L2, PRKD2, BLVRA, ACTB, SKIC3, FBXW11, PARP12, GLE1, SNTG2, DNAH7, XAF1, POLR2B, GINS2, WSB2, DRAP1, MRPS11, HIC1, WDR4, C1QTNF1, WFDC10A, UQCRC1, MT1H, TEX264, CDCA5, IRAG1, ZNF273, SH3BP1, FSHR, PSMB2

Column: 12967_2020_2252_MOESM4_ESM.xlsx-Sheet1-IFI44L
Caption: of CD8+ T cell from HIV non-progressors versus chronic progressors. Of the 92 DEGs, **4**  Additional file 4.CD8+ T cell DEGs from HIV non-progressors compared with chronic progressors
Genes (91): INTS9, CHST15, PTPRN2, TARS1, ZNF518A, UNG, NAP1L3, FEZ1, TCEAL4, TUBGCP3, CPQ, NFE2L2, TOP2A, PTGER4, TAP1, ADAM9, HSPA1A, FEZ2, RRM2, CTSO, DHCR24, PIN4, CREBBP, PLCG2, DNAJB9, CEBPG, NRIP1, ITGA6, ITGA5, OAT, SP100, SLC7A5, STMN1, IFNGR1, TNFAIP3, LY6E, MTHFD2, GBP2, IFRD1, DDB2, EIF2AK2, PLSCR1, PSMB10, SUPT4H1, BST2, SYPL1, ACTR3, PLK2, GADD45A, GPX4, IFI27, DCAF11, NR4A2, TSN, CFDP1, TGIF1, JUNB, THBS1, NMI, CCNA2, TRAFD1, PSME2, ADARB1, SPOCK2, NDC80, MBNL2, PDE4B, CD9, DYNLT3, IFITM1, CCNH, GBP1, KLF9, PABPC4, MX1, IFI6, PCLAF, NELL2, SMAD7, PRNP, PDCD4, SGK1, IFIT3, OAS1, PRSS23, ANXA5, GNPDA1, TGFB1, IFIT1, IRF9, UBE2L6

Column: 12967_2020_2252_MOESM2_ESM.xlsx-Supplementary_data_sheet_S1-Unnamed_2
Caption: HCV chronic progressors, compared to healthy donors. According to the results of our analysis, 6**2**  Additional file 2. CD8+ T cell DEGs from HIV chronic progressors compared with healthy donors
Genes (592): AREG, MAP2K6, NBPF1, NLRP1, RCOR1, GSTM1, BACH2, LY6E, MYLIP, CCNH, CHPT1, VWA8, ZBTB20, PASK, OAS1, IGF2R, UBE2G2, ZNF571, UBE2L6, MEF2A, PELI1, RETREG1, HNRNPH1, CD160, PGRMC1, IPO5, PRPF8, TRIM28, KLF11, ANKRD28, ARRB1, FBXO21, CHD9, BCL11B, SH3YL1, TMEM259, EIF3H, DTL, CCNG2, PA2G4, ZNF91, PTTG1, JMJD1C, IRF7, PI4KA, PLCL2, SKIL, EIF2D, ACP5, GZMA, LGALS9, CAPN7, MAFF, NR4A2, FLI1, ITGA2B, NT5E, CEP15, AMIGO2, TUG1, PPBP, ATP2B1, STAM, EEIG1, CDC50B, DARS1, CERK, GPX4, LMNA, SPOCK2, FBXO11, RPL22, SNAP23, ZBTB10, CENPU, MBTPS1, PCYOX1L, WDR37, CST3, DYNLT3, KAT6B, ZNF329, GLUD1, SMAD7, EDEM1, LYST, MAN2A2, RSBN1, S100B, EZH2, HERC5, SLC2A3, NFKBIA, HPCAL1, SMIM10L1, TXK, HSF2, STAT1, MYO15B, FGR, SESN1, TYMP, TOMM20, GSTM3, IL7R, CLIC3, CYTH1, SLC35D1, RASGRP2, RSAD2, TSC22D3, SLC25A36, CST7, SP100, MMD, DHRS3, IFNGR1, DDHD2, LAG3, TPD52, TBXA2R, PTGS1, ADGRG1, B3GNT2, DDX3X, CALM1, SYNCRIP, CCL5, USP18, FBL, F13A1, RIPOR2, EPHX2, PFKFB3, ZNF274, UBR5, CTSA, XAF1, PRKAR2B, SYT11, PLP2, POU2AF1, MT1E, SPATS2L, SLAMF7, LYPD3, RRM2, EGR1, CCL4, SCML1, PDP1, SINHCAF, RIGI, ZNF185, UQCRC2, MED28, SLC39A8, DHCR24, MX1, MAN1C1, ZBTB16, ADH5, PDK1, PRF1, MAX, ITGB3, CXCL5, TNPO1, SLC7A5, CSTF2T, KDM6B, PRKD3, BATF, BEX3, GZMB, TNFSF14, NPC2, TCEAL4, LEF1, NSG1, KLF6, YRDC, DPH5, CDKN1B, MSH2, SORL1, PLK2, ABCB1, NXT1, AMD1, NKG7, TSPYL4, CLCN3, FEM1B, ALDH5A1, GSTM2, EIF4B, CD9, PNISR, IL17RA, FLT3LG, DCHS1, GPRASP1, CD44, TASOR, TBC1D4, ZCCHC14, IFIH1, SIK1, MYO1F, PFN2, PLEKHB1, HEBP1, RNF11, DCTD, HSD17B11, SCRN1, KLRB1, FAM169A, APP, IGF1R, LAMP3, HACD2, ZNF395, TRMT1, RPA1, LPCAT1, SNRK, SENP6, PIK3IP1, BICD2, OASL, TNF, EIF2AK2, GNPDA1, GPX1, HNRNPA0, RNF138, NME4, NR2C1, HLA-DRB1, PRP4K, JUNB, UXT, ZNF277, PLXDC1, OAS2, RNF130, PANK3, RGS10, CTSO, SERINC5, NFKB2, RNF111, MLXIP, NREP, SAMD9, FAS, IFIT1, JAM3, CDKN1A, GADD45A, PTCH1, USP34, ZBTB25, MED6, TIMP1, CASP1, NMI, LDLRAP1, LSM4, IFI35, LSR, PTPRO, PLSCR1, INPP4A, ITM2C, MEST, CHI3L2, NAP1L1, OAS3, GOLGA8A, FOS, SSBP2, ASF1A, TESC, ZBTB18, KLHDC2, SVIL, NR3C2, SUPT3H, CYB5R1, ZEB2, SRSF8, RPL31, ERGIC3, EBP, FCGBP, TOX, GLUD2, IFI44L, AKT3, OAT, ARFGEF2, CREB3L2, TUBB1, H2AZ2, CYLD, MBNL2, TNFRSF1B, PLAAT4, SEMA4D, SH2D1A, MX2, SLC1A4, ZBP1, TGIF1, ESD, JUND, TMEM230, DPEP2, MGLL, RGCC, TMED2, PF4, COX11, COX7C, PLEKHA5, DNAJB6, ANKRD10, SPRY1, ACTN1, SYPL1, CPD, EIF1AX, AKAP7, TOP2A, GARRE1, EEF1D, ITGAM, TSPAN3, RASA1, NAA16, NCK2, ZBED5, CDC14B, ADNP, CAST, ZNF331, HERC6, MNDA, PLEK, LMNB1, LDLR, ST13, DBN1, NRIP1, SOS2, ZBED4, SMC4, BTG2, IFIT3, DNAJB9, IQGAP1, ISG15, MSL1, SEC63, APEX1, PARP8, MAP3K7, POLR1E, UNC119B, RSL1D1, CCNL2, BEX4, CD7, CD248, IFI6, CBX7, PMAIP1, PTGER4, MYC, CCT2, NGDN, SLK, PPT1, RAB1A, LAPTM4B, IFRD1, NELL2, PIGP, SOX4, RIOX1, IMPDH2, NRCAM, PRNP, POGK, CFAP20, PCLAF, CHMP1B, GNAS, MLIP, GZMH, HNRNPA1, ITGAL, PCBP2, PSMB9, CEP68, BST2, CLK4, ATM, ARHGEF7, CCNG1, IFI16, TMEM243, MCL1, ABLIM1, NAMPT, SGK1, DDX60, CX3CR1, WTAP, IL6ST, NGRN, DGKA, PIKFYVE, PRMT2, PPFIBP2, SRSF1, IL23A, MCM4, TYMS, ITPKB, MID2, SCO2, CRLF3, ADARB1, MYL6B, ALOX12, COG5, NBN, STK17B, TMEM14B, ANAPC5, VCAM1, FABP5, KLF9, SNN, DEGS1, IDH2, HSD17B12, ING2, CUX1, COL6A1, TM2D3, NECAP1, PIK3CA, MAPRE1, IFI44, PSMB10, AGAP1, SPINT2, ZFP36L1, CAPZA1, GADD45B, PDE3B, CGRRF1, PYCARD, BTAF1, FBLN5, GMNN, PRKCA, SRSF5, PRKRA, PTP4A1, FGF9, MAL, C8orf33, ZEB1, SRSF6, RANBP6, BNIP3L, SATB1, ENTPD4, NCR3, FSTL1, SAP30, DENND5A, IER5, CD55, DHX15, AKAP11, PBXIP1, ACOT7, CRY1, CD38, EHD3, ZFP36L2, LAP3, SPINK2, RECK, BNIP3, IRS2, PJA1, PSMA4, CAMK2N1, APBA2, SLC7A6, PNMA1, TRMT11, EIF3L, IFI27, NAP1L3, TBL1XR1, TNFRSF25, BHLHE40, CKAP4, TAP2, CERS6, PCMTD2, AIM2, LTBP3, HADHA, AMPD3, DHX40, DSC1, CHST12, HIC2, PPA1, NUSAP1, DUSP1, PPP1R2, PLCB1, KCNQ1, TGFBR2, BARD1, SUN1, GRPEL1, RAB31, AOAH, SCPEP1, FXR1, RYBP, TSC22D2, RTP4, OSER1, KDM3A, TMEM204, SYNJ2, ZSCAN18, FHL1, LYRM4, MEIS1, COL6A2, HNRNPDL, SLC25A32, TAP1, KIR3DS1, SIRT1, PDE4B, GBP1, NDFIP1, CCR7, C11orf21, UXS1, MALT1, CCR5, STN1, SC5D, DOCK9, ZC3HAV1, SMARCA2, MXI1, LEPROTL1, DPYD, ITGA6, NFKB1, ANXA2, OSBPL9, GNAQ, PUM2, ALG13, RNF144A, PLCG2, CSGALNACT1, HSP90AB1, FOXO1, CEBPD, SP140, HLA-DRA, SOCS3, ZFAND1

Column: 12967_2020_2252_MOESM2_ESM.xlsx-Supplementary_data_sheet_S1-Unnamed_8
Caption: HCV chronic progressors, compared to healthy donors. According to the results of our analysis, 6**2**  Additional file 2. CD8+ T cell DEGs from HIV chronic progressors compared with healthy donors
Genes (127): IFIH1, SPATS2L, STAT1, CD160, HERC6, FGR, CCL4, UBE2L6, CASP1, LAP3, ACP5, IFI27, LAG3, TAP1, LDLR, NKG7, SP140, LMNB1, AOAH, GZMB, SYT11, MX1, OAS3, EBP, BARD1, TYMP, CAPZA1, RTP4, CHI3L2, CHST12, IFI44, FAS, IRF7, OAS2, DTL, DDX60, PYCARD, MNDA, EIF2AK2, SP100, EZH2, XAF1, IFI6, ITGAL, LYST, PLAAT4, PSMB10, GMNN, BATF, ADGRG1, TYMS, ISG15, IFIT1, LAMP3, TOX, CLIC3, CEP15, OASL, BST2, GZMH, IFI44L, TAP2, HLA-DRA, LGALS9, NBN, TNFRSF1B, SH2D1A, CENPU, NMI, SLC1A4, PTTG1, HERC5, SMC4, MLIP, CD38, CX3CR1, IFIT3, PLSCR1, KLF6, SAMD9, ZEB2, CAST, PSMB9, GBP1, MX2, PSMA4, LY6E, MYO1F, LPCAT1, FABP5, CCL5, ACOT7, DHCR24, AIM2, RSAD2, IQGAP1, RRM2, GZMA, VCAM1, TNFSF14, IFI35, ZBP1, POU2AF1, SAP30, MT1E, TOP2A, PCLAF, OAS1, PLCG2, SLAMF7, USP18, MYL6B, CST7, ANXA2, IDH2, PRF1, SCO2, CCR5, PMAIP1, RIGI, NUSAP1, HLA-DRB1, KIR3DS1, MCM4, PLEK, TESC, IFI16

Column: 12967_2020_2252_MOESM2_ESM.xlsx-Supplementary_data_sheet_S1-Unnamed_14
Caption: HCV chronic progressors, compared to healthy donors. According to the results of our analysis, 6**2**  Additional file 2. CD8+ T cell DEGs from HIV chronic progressors compared with healthy donors
Genes (465): PRP4K, ZNF185, LSR, SRSF8, HNRNPA1, MED6, CAMK2N1, SLC7A6, ENTPD4, GRPEL1, SMIM10L1, GPX4, EGR1, CDC50B, CYB5R1, DPEP2, CHPT1, CRY1, S100B, PRNP, MYLIP, CDKN1B, DHRS3, HACD2, CD9, RGS10, IGF2R, PLK2, PF4, CDC14B, SCML1, OSBPL9, PJA1, AMPD3, SPRY1, PIGP, PRKCA, LDLRAP1, SPOCK2, PDE3B, AGAP1, GPRASP1, FBLN5, RETREG1, NBPF1, PTPRO, MYO15B, NAA16, CALM1, AMD1, NCK2, DENND5A, TNPO1, PDE4B, C8orf33, LYPD3, UQCRC2, MAP3K7, ZC3HAV1, PCYOX1L, KLRB1, PGRMC1, ARHGEF7, DSC1, MAN2A2, FBL, USP34, NGDN, ZNF277, DDX3X, SRSF1, FOXO1, GADD45B, ACTN1, TNF, PELI1, TMEM14B, LEF1, IL23A, AKT3, TMEM259, STAM, RIPOR2, PANK3, PLXDC1, SMARCA2, PPFIBP2, NSG1, SPINT2, GLUD2, PNISR, PTCH1, POLR1E, PLCB1, TBXA2R, UNC119B, CRLF3, CCT2, TBC1D4, DARS1, PPBP, SCPEP1, UBR5, MYC, NRCAM, FLI1, PLP2, SINHCAF, ZFAND1, PCBP2, HSD17B11, RNF11, ITGA6, ZBTB20, ZFP36L2, NME4, KDM3A, TRMT1, FLT3LG, ESD, GSTM2, SYPL1, RANBP6, RNF144A, JAM3, CTSA, PIKFYVE, DHX40, TIMP1, C11orf21, SOX4, GSTM3, TM2D3, SYNJ2, JUNB, HPCAL1, RSBN1, NRIP1, ING2, DNAJB6, EIF2D, ABCB1, PCMTD2, MALT1, RAB1A, ZFP36L1, CERS6, CEP68, PLEKHB1, LYRM4, PRKD3, CLCN3, RPL22, PTGS1, KLF11, MAP2K6, EIF3L, APBA2, F13A1, RASGRP2, IER5, CERK, MXI1, SLK, TMEM204, ITGB3, JUND, RCOR1, SKIL, HNRNPA0, ATP2B1, SATB1, CXCL5, CFAP20, ERGIC3, BICD2, KCNQ1, PLCL2, FSTL1, EEF1D, SEC63, PUM2, ZNF91, TSC22D2, NPC2, TMEM230, PRKRA, CHD9, ALG13, NFKB2, EIF3H, MED28, GLUD1, PA2G4, TMED2, GNAQ, ARRB1, NXT1, MLXIP, ZEB1, DEGS1, CD55, EHD3, NFKBIA, DHX15, APEX1, PRPF8, SERINC5, JMJD1C, CD44, ZNF571, TUBB1, ZNF274, RNF138, FAM169A, MSH2, KLHDC2, PI4KA, CCNG2, DCTD, PFKFB3, ITGA2B, CBX7, IGF1R, ATM, SLC25A36, PPP1R2, IFRD1, SVIL, ITPKB, NLRP1, PPA1, CAPN7, TRIM28, RAB31, CKAP4, B3GNT2, ZSCAN18, COL6A1, PNMA1, PBXIP1, CCNG1, SRSF6, NR4A2, ZCCHC14, COL6A2, ADH5, ZBTB25, FXR1, PPT1, ITGAM, SRSF5, TMEM243, COX7C, TCEAL4, MID2, EDEM1, MGLL, CYTH1, BTAF1, SORL1, AREG, FEM1B, CD7, KLF9, CCR7, HIC2, CDKN1A, GADD45A, RIOX1, BHLHE40, INPP4A, WDR37, CPD, SGK1, LMNA, ZNF395, PASK, SIK1, GARRE1, STN1, ST13, NT5E, MCL1, RPA1, BNIP3, NGRN, IMPDH2, SCRN1, GNAS, CSGALNACT1, MEIS1, MAPRE1, ZBED4, NAMPT, SYNCRIP, IRS2, GNPDA1, IFNGR1, NDFIP1, MAFF, FOS, SLC39A8, PTP4A1, HSP90AB1, MAL, FBXO11, PIK3CA, CHMP1B, OSER1, RGCC, BEX3, APP, ZNF329, PFN2, CYLD, NR2C1, CCNL2, COX11, TUG1, IL6ST, ZBTB16, SESN1, SNN, ASF1A, RPL31, RNF130, UXT, BCL11B, TRMT11, GPX1, POGK, TXK, FGF9, TGFBR2, SENP6, RASA1, VWA8, CLK4, CSTF2T, MAN1C1, DOCK9, NAP1L3, SC5D, OAT, DYNLT3, HNRNPDL, HADHA, BNIP3L, LEPROTL1, ANKRD10, EIF1AX, MEF2A, MBTPS1, MSL1, TBL1XR1, PRKAR2B, DCHS1, TASOR, PDK1, UXS1, NCR3, TNFRSF25, SH3YL1, ADNP, PARP8, IL17RA, CGRRF1, HSF2, LAPTM4B, TSPAN3, NECAP1, RNF111, CCNH, AMIGO2, CST3, SUN1, SOCS3, ANAPC5, NR3C2, DUSP1, GOLGA8A, SLC35D1, DGKA, RECK, LSM4, UBE2G2, NREP, IL7R, EPHX2, AKAP7, SIRT1, HSD17B12, NFKB1, BTG2, AKAP11, ITM2C, FBXO21, SLC2A3, SOS2, CEBPD, BEX4, DDHD2, MMD, DNAJB9, FCGBP, STK17B, HEBP1, DBN1, GSTM1, PIK3IP1, SLC25A32, ALDH5A1, KDM6B, SPINK2, SSBP2, KAT6B, LTBP3, MBNL2, EEIG1, ZNF331, SEMA4D, SMAD7, MAX, EIF4B, BACH2, CREB3L2, TPD52, PRMT2, TSC22D3, WTAP, TGIF1, HNRNPH1, ZBTB18, RSL1D1, PTGER4, ZBED5, ADARB1, ANKRD28, RYBP, SNAP23, PDP1, DPYD, FHL1, MEST, SUPT3H, NAP1L1, TOMM20, ZBTB10, IPO5, CTSO, SNRK, CUX1, YRDC, H2AZ2, ALOX12, TSPYL4, NELL2, SLC7A5, ABLIM1, PLEKHA5, DPH5, CD248, ARFGEF2, COG5
